Paper: PMC9910187
Gene lists read by software from the paper's tables and supplementary files (Rummagene). Names were converted to human gene symbols, whatever the organism studied; row order is not kept.

Column: peerj-11-14854-s001.xlsx-Table_S1-Table_S1_The_list_of_fatty_acid-related_genes
Caption: (MSigDB; https://www.gsea-msigdb.org/gsea/msigdb), and 309 fatty acid metabolism-related genes were retrieved after removing overlapping genes (**Table S1**)  Supplementary Information.Table S1. The list of fatty acid-related genes. Table S2. Clinical characteristics of patients with prostate cancer in the TCGA cohort. Table S3. Clinical characteristics of patients with prostate cancer in the GEO cohort. Table S4. The table of differentially expressed fatty acid-related genes between tumor and normal cases in the TCGA cohort. Table S5. The table of differentially expressed genes between high- and low-risk subgroups in the TCGA cohort. Table S6. GO enrichment of significant differentially expressed genes between the high- and low-risk subgroups in the TCGA cohort. Table S7. KEGG enrichment of significant differentially expressed genes between the high- and low-risk subgroups in the TCGA cohort  Click here for additional data file
Genes (308): AADAT, ABCC1, ABCD1, ACAA1, ACAA2, ACACA, ACACB, ACAD10, ACAD11, ACADL, ACADM, ACADS, ACADSB, ACADVL, ACAT1, ACAT2, ACBD4, ACBD5, ACBD6, ACBD7, ACLY, ACO2, ACOT1, ACOT11, ACOT12, ACOT13, ACOT2, ACOT4, ACOT6, ACOT7, ACOT8, ACOT9, ACOX1, ACOX2, ACOX3, ACOXL, ACSBG1, ACSBG2, ACSF2, ACSF3, ACSL1, ACSL3, ACSL4, ACSL5, ACSL6, ACSM3, ACSM6, ACSS1, ADH1A, ADH1B, ADH1C, ADH4, ADH5, ADH6, ADH7, ADIPOR2, ADSL, AKR1C3, ALAD, ALDH1A1, ALDH1B1, ALDH2, ALDH3A1, ALDH3A2, ALDH7A1, ALDH9A1, ALDOA, ALOX12, ALOX12B, ALOX15, ALOX15B, ALOX5, ALOX5AP, ALOXE3, AMACR, AOC3, APEX1, AQP7, AUH, AWAT1, BCKDHB, BLVRA, BMPR1B, BPHL, CA2, CA4, CA6, CBR1, CBR3, CBR4, CD1D, CD36, CEL, CIDEA, CPOX, CPT1A, CPT1B, CPT1C, CPT2, CRAT, CROT, CRYZ, CYP1A1, CYP1A2, CYP1B1, CYP2C19, CYP2C8, CYP2C9, CYP2J2, CYP2U1, CYP4A11, CYP4A22, CYP4B1, CYP4F11, CYP4F2, CYP4F22, CYP4F3, CYP4F8, CYP8B1, D2HGDH, DBI, DECR1, DECR2, DHCR24, DLD, DLST, DPEP1, DPEP2, DPEP3, ECH1, ECHS1, ECI1, ECI2, EHHADH, ELOVL1, ELOVL2, ELOVL3, ELOVL4, ELOVL5, ELOVL6, ELOVL7, ENO2, ENO3, EPHX1, EPHX2, ERP29, ETFDH, FAAH, FAAH2, FABP1, FABP2, FADS1, FADS2, FASN, FH, FMO1, G0S2, GABARAPL1, GAD2, GAPDHS, GCDH, GGT1, GGT5, GLUL, GPD1, GPD2, GPX1, GPX2, GPX4, GRHPR, GSTZ1, H2AZ1, HACD1, HACD2, HACD3, HACD4, HACL1, HADH, HADHA, HADHB, HAO2, HCCS, HIBCH, HMGCL, HMGCS1, HMGCS2, HPGD, HPGDS, HSD17B10, HSD17B11, HSD17B12, HSD17B3, HSD17B4, HSD17B7, HSD17B8, HSDL2, HSP90AA1, HSPH1, HTD2, IDH1, IDH3B, IDH3G, IDI1, IL4I1, INMT, KMT5A, LDHA, LGALS1, LTA4H, LTC4S, MAOA, MAPKAPK2, MCAT, MCEE, MDH1, MDH2, ME1, MECR, METAP1, MGLL, MID1IP1, MIF, MIX23, MLYCD, MMAA, MMUT, MORC2, NBN, NCAPH2, NDUFAB1, NSDHL, NTHL1, NUDT19, NUDT7, ODC1, OLAH, OSTC, PCBD1, PCCA, PCCB, PCTP, PDHA1, PDHB, PECR, PHYH, PLA2G4A, PON1, PON2, PON3, PPARA, PPARD, PPT1, PPT2, PRDX6, PRKAA2, PRKAB2, PRKAG2, PRXL2B, PSME1, PTGDS, PTGES, PTGES2, PTGES3, PTGIS, PTGR1, PTGR2, PTGS1, PTGS2, PTPRG, PTS, RAP1GDS1, RDH11, RDH16, REEP6, RETSAT, RXRA, S100A10, SCD, SCD5, SCP2, SDHA, SDHC, SDHD, SERINC1, SLC22A5, SLC25A1, SLC25A17, SLC25A20, SLC27A2, SLC27A3, SMS, SUCLA2, SUCLG1, SUCLG2, TBXAS1, TDO2, TECR, TECRL, THEM4, THEM5, THRSP, TP53INP2, UBE2L6, UGDH, UROD, UROS, VNN1, YWHAH

Column: peerj-11-14854-s001.xlsx-Table_S4-Table_S4_The_table_of_differentially_expressed_fatty_acid-related_genes_between_tumor_and_normal_cases_in_the_TCGA_cohort
Genes (78): AADAT, ACAA2, ACACA, ACACB, ACLY, ACOT11, ACOX2, ACSF2, ACSL4, ACSL6, ACSS1, ADH1B, ADH1C, ALAD, ALDH1A1, ALDH2, ALDH3A1, ALOX15, AMACR, AOC3, BMPR1B, BPHL, CA2, CA4, CBR3, CD36, CEL, CPT1B, CRAT, CROT, CRYZ, CYP2J2, CYP4B1, CYP4F2, CYP4F22, CYP4F3, CYP4F8, D2HGDH, DECR2, DHCR24, ECI2, ELOVL2, ELOVL7, ENO2, FAAH, FADS1, FADS2, FASN, G0S2, GLUL, GPX2, GSTZ1, HACD1, HACD4, HMGCS1, INMT, LGALS1, MCAT, ME1, MIF, NUDT19, NUDT7, ODC1, PLA2G4A, PON3, PTGDS, PTGES, PTGIS, PTGS1, PTGS2, PTS, REEP6, SCD5, SDHD, SLC27A2, SMS, THRSP, TP53INP2

Column: peerj-11-14854-s001.xlsx-Table_S5-Table_S5_The_table_of_differentially_expressed_genes_between_high-_and_low-risk_subgroups_in_the_TCGA_cohort
Genes (622): ABO, ACER1, ACTA1, ACTC1, ACTN2, ACY3, ADAD2, ADAM2, ADAM7, ADARB2, ADCYAP1R1, ADRA1A, ADRA1D, AFF3, AKAP19, ALDH3A1, ALOX15, ALOX15B, ALX4, AMH, AMTN, ANGPT1, ANGPTL1, ANGPTL3, ANKRD34B, ANKRD66, ANO4, ANO5, ANPEP, AOC1, APLN, AQP5, ARHGDIG, ARSH, ASB12, ASB5, ASCL4, ASIC2, ASPA, ASPM, ATCAY, ATP1A2, ATP6V1G3, ATP8A2, ATP8B4, B3GALT2, B3GNT3, B3GNT6, B4GALNT4, BAIAP2L2, BARX1, BEX1, BMP5, BMPER, BRINP3, BRSK2, BUB1, BUB1B, C14orf39, C16orf89, C19orf67, C1QL1, C1QTNF9B, C20orf204, C2orf92, C3orf70, C8orf88, CA14, CA2, CA9, CACNA1D, CACNG1, CACNG4, CADPS, CALML3, CAMP, CAPN6, CAPNS2, CASKIN1, CASQ1, CATSPERQ, CCBE1, CCDC169, CCDC169-SOHLH2, CCDC178, CCDC60, CCDC78, CCER2, CCK, CCNE2, CD300LG, CD38, CDC25C, CDH7, CDK3, CELSR3, CEND1, CENPA, CENPE, CENPF, CENPI, CENPK, CENPVL3, CEP15, CERS1, CERS3, CGA, CHAT, CHI3L2, CHP2, CIMAP1D, CKAP2L, CKM, CLCA2, CLCA4, CLDN9, CLEC18B, CLVS2, CLXN, CMTM5, COL10A1, COL11A1, COL11A2, COL23A1, COL4A6, COMP, CPA6, CPNE6, CPT1B, CRIP3, CRISP3, CRYGD, CSF3, CST2, CST4, CTHRC1, CXCL5, CXCR2, CYP11A1, CYP3A5, CYP4B1, CYP4F12, CYP4F2, CYP4F8, DACH2, DEPDC1B, DIRAS2, DLGAP1, DLGAP5, DLL3, DLX1, DLX2, DMBT1, DNAH8, DNMT3B, DOC2A, DPEP1, DPT, DPYS, DRD1, DSG3, DUOX2, DUOXA1, DYTN, E2F8, EBF2, EDN3, EFNA2, EGFL8, EME1, EML6, EN2, EPCIP, EPHA8, ERG, ERN2, ESM1, ESPL1, EVX2, EXO1, F2RL2, F5, FAM124A, FAM181B, FAM227A, FAM240C, FAP, FAT2, FAT3, FBP2, FEZF1, FGF10, FGF7, FGFBP1, FGFR2, FOLR1, FOXB2, FOXD1, FOXD3, FOXH1, FOXI1, FOXL2NB, FOXN1, FOXP2, FREM2, GABRQ, GCSAML, GDA, GDF10, GDF5, GGT6, GJB3, GJB4, GJB5, GJC3, GLB1L3, GLDC, GOLGA8A, GPC2, GPR15LG, GPR87, GPX2, GPX5, GRIA3, GRIN3A, GRM7, GRPR, GSTA1, GSTA2, GSTM5, GTSE1, GUCY2D, H2BC13, H2BC17, H2BC9, H3C12, HABP2, HAGHL, HASPIN, HBQ1, HCAR1, HECW1, HGFAC, HHATL, HHIPL2, HIF3A, HJURP, HMGCLL1, HMMR, HOXD11, HOXD12, HOXD13, HPD, HPDL, HPGD, HPSE2, HSPB3, HTRA4, IBSP, IGF1, IGSF1, IGSF23, IL17RE, IL31RA, IL36R, IMPG1, INHBA, INSL5, INSM1, INSYN2B, IP6K3, IQGAP3, ISM2, ISX, ITGA10, ITGBL1, JPH4, KANK4, KCNB1, KCNC2, KCNF1, KCNG3, KCNH6, KCNH8, KCNJ15, KCNJ6, KCTD14, KHDRBS3, KIAA1210, KIF14, KIF15, KIF18A, KIF18B, KIF20A, KIF25, KIF4A, KLK1, KLK14, KNL1, KRT13, KRT15, KRT16, KRT222, KRT23, KRT4, KRT6A, KRT75, KRTAP20-4, KRTAP5-1, KY, LBX2, LCN2, LDAH, LDB3, LDLRAD1, LEAP2, LENEP, LGI3, LGR6, LHX2, LHX4, LIME1, LINGO3, LIX1, LRCH2, LRRC31, LRRC36, LRRC7, LSAMP, LY6D, LY6G5B, LY6G6D, LY6G6F-LY6G6D, LY6K, MAB21L1, MAGEB17, MAL, MAMDC4, MAMLD1, MARCHF11, MCF2, MCIDAS, MCM10, MEIS3, MELK, MEX3A, MGAT5B, MISP, MKI67, MLC1, MLNR, MMP11, MNX1, MORN5, MPP2, MSH5, MSLN, MT1A, MT1B, MT1H, MT1M, MUC4, MUC6, MYADML2, MYH6, MYH7, MYL1, MYOCD, MYT1, NAT1, NAT2, NCAM1, NCAPG, NCMAP, NDP, NECAB1, NEIL3, NEK2, NETO1, NIPAL4, NKAIN1, NKAPL, NKX2-1, NKX2-2, NKX2-3, NKX3-2, NKX6-1, NOS1, NOX4, NPIPB3, NPPC, NRAP, NRG1, NRG2, NRK, NTRK3, NUF2, OIP5, OLFM4, OLIG1, OMP, ONECUT2, OR10H1, OR2B6, OR51D1, OR7C1, ORC6, ORM1, ORM2, P2RX5, P2RY2, P3H2, PADI3, PAGE4, PAH, PAK3, PAK5, PAX1, PCP4L1, PCSK2, PCYT1B, PDE11A, PDE1C, PDIA2, PEBP4, PENK, PGAP4, PHYHD1, PHYHIPL, PI16, PIK3C2G, PILRB, PLA2G2C, PLA2G4B, PLA2G4D, PLAAT5, PLCL1, PLEKHD1, PLK1, PLPP4, PLPPR1, PNCK, POF1B, POLQ, PON1, PON3, POPDC3, POTEG, POTEH, POTEM, PPARGC1A, PPFIA2, PPP1R1A, PRAME, PRIMA1, PRKCB, PROK1, PROM1, PROZ, PRSS21, PRSS53, PYGM, QPRT, RAB9B, RAD54L, RBFOX1, RBFOX3, RDH16, RDM1, RFX6, RGS17, RHCG, RLN1, RLN2, RNASE4, RND2, RNF112, RNF128, RPE65, RPS4Y2, RSKR, RSPO2, RUMY2, RYR2, S100A12, S100A14, SACK1B, SACK1C, SALL4, SAPCD1, SCART1, SCGB1A1, SCGB1D2, SCGB3A1, SCIN, SCN2B, SCNN1D, SEC14L5, SEC31B, SEMA3A, SEMA3D, SEMA4G, SEMG2, SERPINA5, SERPINB5, SGCG, SGO1, SH3RF2, SHCBP1, SHISA2, SHISA3, SHISA9, SKA3, SLC10A4, SLC15A1, SLC16A8, SLC17A4, SLC18A3, SLC22A15, SLC23A3, SLC24A2, SLC25A48, SLC26A3, SLC2A4, SLC2A5, SLC35F1, SLC38A4, SLC39A2, SLC3A1, SLC44A5, SLC52A1, SLC5A8, SLC7A4, SLC9A3, SLC9A5, SLCO1B3, SLITRK3, SLITRK4, SLITRK6, SLN, SMIM17, SMIM45, SMOC1, SNAP91, SOHLH2, SOX14, SPATA18, SPATC1, SPDYA, SPMIP5, SRARP, SRCIN1, SRD5A2, SST, SSTR1, ST8SIA6, STAC, STAP1, STPG3, SULT4A1, SV2B, SYT1, SYT4, TACR2, TAFA1, TAFA4, TAL2, TBX4, TBX5, TCEAL2, TCEAL5, TCEAL6, TDO2, TDRD1, TENT5B, TERT, TICRR, TIMD4, TINCR, TLCD3B, TMEM132C, TMEM132D, TMEM190, TMEM225B, TMEM252, TMEM35A, TMEM40, TNMD, TOP2A, TP63, TRIM31, TRIM46, TROAP, TSLP, TUBB3, TUNAR, UBE2C, UBXN10, UGT2B15, UHRF1, ULBP1, ULBP2, UNC5D, UTS2B, VAX2, VEPH1, VGLL3, VIT, VSIG2, VSNL1, VSTM2A, WDR97, WFDC12, WIF1, WNT6, YJEFN3, ZDHHC11B, ZIC3, ZNF215, ZNF488, ZNF559-ZNF177, ZNF695

Column: peerj-11-14854-s002.xlsx-qRT-PCR_raw_Data-Target
Caption: The raw data of qRT-PCR  Click here for additional data file
Genes (6): ALDH1A1, CA2, CPT1B, CROT, GAPDH, NUDT19
